Paper: PMC8241768
Source: Rummagene, which extracts columns of genes from supplementary tables. Genes are given as human symbols even where the study used another organism, and not in the table's order.

Column: ijmsv18p2752.nxml--Gene
Caption: These diseases and nonsyndromic aneurysmal syndromes are associated with the abnormal of TGF-β signaling **1**  Genes associated with MFS and related diseasesFBN1FBN2TGFBR1TGFBR2LTBP-1LTBP-2LTBP-3SKI
Genes (8): SKI, TGFBR2, LTBP1, TGFBR1, FBN2, FBN1, LTBP2, LTBP3
